Paper: PMC11863772
Gene lists read by software from the paper's tables and supplementary files (Rummagene). Names were converted to human gene symbols, whatever the organism studied; row order is not kept.

Column: 13075_2025_Article_3512.nxml-Table_3-Unnamed_0; 13075_2025_3512_MOESM1_ESM.docx-3-
Genes (10): TLR1, TLR10, TLR2, TLR3, TLR4, TLR5, TLR6, TLR7, TLR8, TLR9
